Source: Rummagene, which extracts columns of genes from supplementary tables. Genes are given as human symbols even where the study used another organism, and not in the table's order.

Genes (62): AGK, ALKBH3, ATP6V0E2, CD81, CDIP1, CDKN2A, CEP15, CHFR, CPPED1, DUSP23, EXO5, FAM117A, FAM241B, IRS2, KRABD3, LDHB, MGMT, MLF1, NSUN7, NUDT7, NUP210, PPP1R9A, PRMT6, PROSER2, RAB32, REC8, RNF130, RPL39L, RPP30, RRAS2, SDR42E1, SNX19, THNSL2, TSPYL5, TTC14, ZBED8L, ZFP3, ZNF134, ZNF14, ZNF140, ZNF141, ZNF160, ZNF253, ZNF254, ZNF268, ZNF304, ZNF350, ZNF419, ZNF43, ZNF468, ZNF486, ZNF549, ZNF558, ZNF559, ZNF605, ZNF613, ZNF655, ZNF675, ZNF808, ZNF816, ZNF830, ZSCAN18
Column: NIHMS905030-supplement-Supp_Table_6.xlsx-20160322_epigenetic_silencing_C-Supplemental_Table_6
Caption: their MSI-negative status, but they showed a higher propensity for epigenetic silencing of CDKN2A, (**Supplementary Table 6**)

Genes (868): AAK1, ABCA1, ABCA10, ABCB1, ABCC12, ABHD3, ABHD5, ABI2, ACACA, ACAP3, ACER3, ACSS1, ADAM22, ADAM9, ADAMTS19, ADAMTS2, ADAMTS3, ADAMTS6, ADAMTSL1, ADAMTSL3, ADGRL3, ADGRV1, ADIPOR2, ADORA3, ADPRHL1, ADRA1D, AEBP2, AFF3, AGBL4, AGFG1, AGT, AHI1, AIFM3, AIMP1, AKT3, ALCAM, ALDH1L1, ALG12, ALG14, ALS2, AMPD3, ANK1, ANKIB1, ANKRD17, ANKRD40, ANKS1B, ANO1, ANO2, ANO3, ANTXR2, ANXA10, ANXA2R, ANXA7, AOPEP, AP2A2, APC, AQR, ARHGAP24, ARID2, ARMH4, ARPP21, ASB13, ASF1B, ASH2L, ASIC2, ASTN2, ASXL1, ATAD2, ATF3, ATMIN, ATP11B, ATP1A1, ATP23, ATP5MF, ATP7A, ATP8A2, ATP9A, ATRX, ATXN7L1, AXIN1, AZIN1, B3GAT2, B4GALT1, BBIP1, BCAT1, BCHE, BCL2L11, BCLAF1, BICRAL, BIRC6, BLK, BLTP3B, BMAL2, BMP7, BRD1, BRD4, BTBD9, C12orf56, C1orf21, C2orf80, C4BPA, C6, C9orf57, CA4, CABIN1, CACNA1A, CACNA1C, CACNA2D3, CADM1, CADM2, CADPS2, CALCR, CAMK1D, CAMSAP2, CAMTA1, CAPN1, CAPN3, CAPZA1, CAPZB, CARM1, CASK, CASP8, CASQ2, CCDC102B, CCDC122, CCDC148, CCDC149, CCDC158, CCDC167, CCDC3, CCDC34, CCDC60, CCDC7, CCDC91, CCND1, CCPG1, CCSER1, CD2AP, CD47, CD58, CDC42BPA, CDC42BPB, CDC5L, CDH10, CDH12, CDH13, CDH23, CDH4, CDK6, CDKAL1, CDKN2A, CDON, CDS1, CECR2, CELSR1, CEMIP2, CENPE, CENPP, CEP126, CEP128, CFAP299, CFAP300, CFAP47, CFAP69, CGNL1, CHCHD6, CHD6, CHD7, CHD9, CHKA, CHL1, CHMP2A, CHRM3, CHST12, CHST8, CKAP2, CLDN11, CLHC1, CLIC4, CLIC5, CLPB, CLPTM1L, CLSTN1, CLSTN2, CLVS1, CNBD1, CNBD2, CNGB3, CNP, CNTN5, CNTNAP5, COA1, COG6, COG8, COL18A1, COL19A1, COL4A6, CPNE4, CPQ, CPT1A, CREBBP, CRHR1, CRTC1, CSDE1, CSMD1, CSMD3, CSRNP2, CSRNP3, CTC1, CTDP1, CTDSP2, CTDSPL, CTNNBIP1, CTTN, CTTNBP2, CUL2, CUX1, CWC27, CYB5R4, CYBB, CYP2W1, CYP46A1, CYRIB, DAB1, DACT3, DBF4, DBP, DBT, DBX2, DCPS, DDAH1, DDX18, DDX3X, DEGS1, DENND3, DENND5B, DGKE, DHCR7, DIAPH2, DIDO1, DIP2C, DIS3L2, DISC1, DLG1, DLG2, DLGAP1, DMD, DNAH6, DNAH7, DNAJC15, DNM3, DOCK4, DOCK6, DOCK7, DOCK9, DPP10, DPP3, DPP9, DPYD, DRC11, DRC5, DRD3, DSTYK, DTNB, DUS4L, DYRK3, EBF1, EBNA1BP2, EFCAB3, EFEMP1, EFHC2, EHBP1, EHF, EIF2S1, EIF4EBP2, ELAVL2, ELOVL7, EMB, EMC3, EMILIN2, EMSY, ENAH, ENTPD2, EP400, EPB41L5, EPHA3, EPHA6, EPSTI1, ERBB4, ERC1, ERGIC3, EXD3, EXOC4, EXT1, EXT2, EYA1, EYS, F5, FADS6, FAM111A, FAM135B, FAM168A, FAM194C, FAM47E, FAM50A, FAM81B, FARP1, FAT3, FAT4, FBXL13, FBXL20, FBXO25, FBXO33, FBXO44, FBXW11, FCHSD2, FDFT1, FGF13, FGF19, FGF3, FHIT, FHL3, FIP1L1, FLRT1, FLT4, FNBP1, FOCAD, FOXN3, FOXO1, FOXP1, FOXP2, FOXRED1, FRAS1, FRG1, FRYL, FSTL5, FTO, FUBP1, FUT8, FZD6, G2E3, G3BP2, GAB2, GABRA3, GALNT2, GALNT6, GALNTL6, GAREM1, GASK1B, GATA4, GATAD2A, GBE1, GDF5, GLB1L3, GLCCI1, GLI3, GLRX3, GMDS, GNAT3, GNE, GNGT1, GOLGB1, GPATCH2, GPC5, GPC6, GPHN, GPR157, GPR39, GRB14, GREB1, GRIA4, GRID2, GRIP1, GRIP2, GRM7, GRM8, GTF3C5, GTPBP10, GUCY1B1, GXYLT2, HAPSTR1, HBG2, HDAC7, HDGFL2, HEATR9, HECTD2, HELZ, HERC1, HIVEP3, HLA-DRB1, HLA-G, HLTF, HMGCS1, HMMR, HOXB7, HTRA4, ICAM1, IFT140, IFT74, IFTAP, IGF1R, IKBKB, IL19, IL1RAPL1, IL21R, IMMP2L, IMMT, INHBC, INTS13, IQCH, IQGAP3, IRF6, ITCH, ITFG1, ITGAV, ITGB3, ITGB3BP, ITPK1, ITPR2, JUP, KAZN, KCMF1, KCNAB1, KCNB2, KCND3, KCNIP4, KCNJ14, KCNMB2, KCNN4, KDM4C, KDM6A, KHDC1, KHDRBS1, KHDRBS2, KIAA1328, KIAA1671, KIF16B, KIF18A, KIF19, KIF5C, KIRREL1, KLF12, KLHL15, KMT2C, KMT5B, KRT38, KRT5, KRT9, KYAT1, LACC1, LAMA2, LARGE1, LCT, LDB3, LHFPL3, LPP, LRCH2, LRFN2, LRFN3, LRP1B, LRP5, LSM4, LUZP2, LYPD1, LYST, MACROD2, MAGI2, MAGI3, MAGOHB, MAOA, MAP2K5, MAP2K6, MAP3K12, MAP6, MARK3, MBD5, MCPH1, MCTP1, MCU, MEIOC, METTL25B, MFHAS1, MGAM, MIB1, MICU2, MID1, MIS18BP1, MLH3, MLLT3, MMP10, MOV10, MPDZ, MPHOSPH9, MPND, MPPED2, MRGPRF, MROH9, MRPL1, MRPL21, MRPL3, MRPS27, MRPS34, MRTFA, MS4A2, MTAP, MTDH, MTUS2, MUC2, MYEOV, MYH14, MYH7B, MYL1, MYLK, MYLK4, MYOM1, N4BP2L2, NAALADL2, NBEA, NBN, NCEH1, NCKAP5, NCOR1, NDC1, NDUFAF6, NDUFS4, NEDD4, NELL2, NEMF, NF1, NFE2L2, NFIA, NHSL1, NKAIN2, NKAIN3, NLGN1, NLN, NLRP14, NMNAT2, NOD1, NOL4L, NOTCH3, NOVA2, NPAS3, NRG3, NTF3, NTM, NTMT2, NTN1, NTRK3, NUMA1, NUP153, NWD2, OCIAD2, OPA3, OPCML, OR6F1, OSBPL1A, OSBPL2, OVCH1, OXR1, P3H2, PAK2, PAPSS2, PARD3, PARD3B, PARP11, PATJ, PC, PCDH11X, PCLO, PCNX2, PDE2A, PDE4D, PDGFA, PDHX, PDK2, PEPD, PES1, PEX5L, PGAP2, PGBD5, PGCKA1, PHACTR1, PHACTR3, PHAF1, PHF19, PHRF1, PI4KA, PIBF1, PIGG, PIGL, PIKFYVE, PINX1, PITPNC1, PLAC1, PLBD1, PLCB4, PLCXD3, PLEKHB1, PLXDC2, PLXNA4, POFUT3, POLH, PON1, PPFIA1, PPFIA2, PPFIBP2, PPM1H, PPM1L, PPP1CA, PPP1R13B, PPP1R9A, PRDM11, PRELID2, PRKAA1, PRKAR2B, PRKCA, PRKCE, PRKCQ, PRKD1, PRKDC, PRKG1, PRKN, PRR5-ARHGAP8, PRRG1, PSMD5, PTK7, PTPN12, PTPN4, PTPRB, PTPRD, PTPRG, PTPRN2, PTPRR, PUDP, PUM3, PUS10, QRICH1, RAB3IP, RAB40C, RAB6A, RABGAP1L, RAD23B, RAD51B, RAF1, RAG2, RAI1, RAPGEF2, RARG, RARRES1, RASSF8, RB1, RBBP8NL, RBFOX1, RBL1, RBM4, RBM47, RBM4B, RCHY1, RCN1, RERE, RERG, REV1, REV3L, RGS22, RGS7, RHOD, RHOH, RIMS1, RIMS2, RIN3, RIPOR2, RNF19A, RNF220, ROCK1, RORC, RPAP3, RPL37, RSF1, RSRP1, RXFP1, RYR2, SAMTOR, SASH1, SBF2, SBNO2, SCFD1, SCGB1D4, SCGB2A1, SCLT1, SCN10A, SCN8A, SCTR, SCUBE1, SDHAF4, SDK1, SEC23A, SEC61A2, SEL1L2, SEMA3E, SEMA6D, SESTD1, SHANK2, SHISA9, SIPA1L2, SIRAL1, SIRPA, SKIC3, SLC16A5, SLC1A2, SLC20A2, SLC22A15, SLC25A13, SLC25A21, SLC25A46, SLC26A3, SLC2A13, SLC35B2, SLC35D4, SLC35F1, SLC36A4, SLC38A4, SLC38A6, SLC4A4, SLC6A11, SLC6A13, SLC7A6OS, SLC8A1, SLC8A3, SLC9A5, SLCO5A1, SLIT3, SLMAP, SMAGP, SMARCA4, SMARCAD1, SMCHD1, SMOC2, SMPD3, SMYD3, SNN, SNTG1, SNX27, SNX31, SOCS6, SORBS2, SOX5, SPAG16, SPAG5, SPAG9, SPMIP2, SQOR, SRPK2, SRPRA, SSBP3, ST18, ST3GAL2, ST3GAL4, ST7L, STARD10, STARD13, STK24, STK3, STK32A, STK39, STON2, STPG2, STXBP1, SUGCT, SV2B, SYAP1, SYCE2, SYCP1, SYN2, SYNDIG1, SYNPR, SYNRG, TAFA1, TAFA2, TANC2, TANK, TAOK3, TATDN2, TDRD5, TDRD9, TEDC2, TEKT1, TENM4, THSD7B, TIAM1, TIPE3, TIRAP, TMBIM4, TMEM106C, TMEM135, TMEM243, TMEM94, TMPRSS7, TNFSF14, TOGARAM1, TOMM20, TOP2B, TPCN2, TPD52L1, TPM4, TPPP, TPRG1, TRAK1, TRAK2, TRAPPC9, TRDN, TRIM44, TRIO, TRIQK, TRMT10C, TRNT1, TRPC4AP, TRPS1, TRRAP, TSBP1, TSKU, TSN, TSPAN3, TSPAN8, TTC13, TTC28, TTC39B, TTC7A, TTYH2, TUBA3E, TYR, UBAP1, UHMK1, UQCC1, USP14, USP8, USP9X, UTRN, VAV2, VCPIP1, VGLL4, VOPP1, VPS13B, VPS13C, VPS50, VWF, WDFY3, WDPCP, WDR91, WFDC10B, WIF1, WT1, WWC3, WWOX, WWTR1, XKR6, XPR1, YAP1, ZBTB20, ZBTB44, ZMYM5, ZNF274, ZNF521, ZNF618, ZNF713, ZNF804B, ZPBP2, ZWILCH
Column: NIHMS905030-supplement-Supp_Table_7.xlsx-Sheet1-Unnamed_7
Caption: are shown in Supplementary Table 3 with more detailed listing of structural alterations in **Supplementary Table 7**

Genes (867): AAK1, ABCA1, ABCA5, ABCF2, ACACA, ACBD6, ACLY, ACSM2B, ACSS1, ACTR8, ADAM19, ADAM9, ADAMTS2, ADAMTS6, ADAMTSL3, ADGRG6, ADGRL3, AFF3, AGBL4, AGMO, AGTRAP, AK7, AKAP9, AKT3, ALCAM, AMER1, ANK1, ANK2, ANKIB1, ANKRD30BL, ANKS1B, ANO1, ANO2, ANO3, ANXA10, AOPEP, AP2A1, ARAP1, ARHGAP1, ARHGAP24, ARHGEF11, ARPC1A, ASB4, ATG7, ATM, ATMIN, ATP11B, ATP7A, ATP9A, ATXN7L1, AZIN1, BATF, BCAT1, BCL2L11, BCLAF1, BDH1, BDH2, BICRA, BLK, BMPR1B, BRCC3, BRD1, BTBD7, C12orf56, C16orf78, C20orf203, C4BPA, C5, C7, C9orf153, CABIN1, CADM2, CAMK1D, CAMTA1, CASK, CASKIN2, CCDC158, CCDC167, CCDC50, CCDC7, CCDC78, CCN6, CCNF, CCSER1, CD300LF, CD44, CD47, CD58, CDC123, CDC42BPA, CDC42BPB, CDC5L, CDH10, CDH13, CDH4, CDH8, CDK14, CDK5RAP2, CDK6, CDKAL1, CDKN2A, CDON, CDS1, CEACAM6, CECR2, CELSR1, CEMIP2, CENPP, CEP104, CEP126, CEP128, CEP295, CEP89, CFAP300, CFAP44, CGNL1, CHAF1A, CHCHD6, CHD6, CHMP2A, CHPF2, CHRNB3, CHST8, CHST9, CKS2, CLDN12, CLIC5, CLPB, CLSTN1, CLUL1, CMTM7, CNOT4, CNRIP1, CNTN3, CNTN5, COG4, COG6, COL19A1, COL22A1, COL4A6, COX6C, COX7C, CPA6, CPNE4, CPQ, CPT1A, CPZ, CREBBP, CSDE1, CSMD1, CSMD3, CTC1, CTHRC1, CTNNA1, CTNNA2, CTSB, CTTN, CUX1, CYBB, CYFIP2, CYP4F12, CYRIB, CYTH3, DBX2, DCAF6, DCDC1, DCPS, DCUN1D5, DDX25, DENND3, DENND6A, DGKE, DIAPH2, DIP2C, DISC1, DLGAP1, DMD, DMPK, DNAAF1, DNAH6, DNAI4, DNAJC7, DNM3, DOCK4, DOCK9, DPH6, DPP10, DPP9, DPY19L1, DPYD, DRC5, DTWD2, DUSP22, DYSF, EDARADD, EFHC2, EGFR, EHBP1, EHF, EIF2S1, EIF3B, EIPR1, ELAVL2, ELL2, ELOVL7, EMB, EML1, ENOX1, EPB41L4B, EPB41L5, EPHA5, EPHA6, ERC1, ERC2, ERGIC2, ESYT2, EXD3, EXOC4, EXT1, EYA1, EYS, FAM111A, FAM167A, FANCA, FANCD2, FAR2, FARP1, FASTKD1, FAT1, FAT3, FBXL12, FBXL13, FBXL20, FBXO25, FCHSD2, FGF10, FGF13, FGF3, FH, FHIT, FMN2, FOCAD, FOXN3, FOXP1, FOXRED1, FRY, FRYL, FSTL5, FTO, FUT8, FXYD7, G3BP2, GALNT6, GATAD2A, GBE1, GEN1, GLCCI1, GLDN, GMDS, GNAI1, GNAT3, GNE, GON4L, GPATCH2, GPC5, GPHN, GPR107, GPR156, GPR157, GPR173, GRHL2, GRIA4, GRID2, GRIP1, GRM7, GRM8, GSTT1, GUCA1A, GUCD1, GULP1, GYG1, H4C12, HAPSTR1, HBG2, HCRTR2, HIBCH, HLA-G, HLTF, HMG20A, HNF4G, HNRNPM, HOOK3, HPRT1, HPSE2, HRH4, HYDIN, IGSF11, IL17REL, IL1RAPL1, IL21R, IL36B, IMMP2L, IMPG1, ITCH, ITGAV, ITPR1, JAM2, KANSL1, KAT2B, KCNAB1, KCNB2, KCNIP4, KCNJ1, KCNJ14, KCNMB2, KCNS1, KCTD8, KDM6A, KHDRBS2, KHDRBS3, KIAA0040, KIAA0586, KIAA0825, KIAA1328, KIAA1671, KIF13B, KIF14, KIF16B, KIF21A, KIRREL3, KLF12, KLHL11, KLHL12, KLHL15, KLHL2, KLHL24, KMT2C, KRIT1, KRT5, KYAT1, L3MBTL4, LACC1, LAMA2, LANCL2, LARGE1, LARP1, LCP1, LEMD1, LEMD3, LGR4, LHFPL3, LHX4, LLGL2, LMAN2, LMBRD1, LMLN, LONRF1, LPP, LRBA, LRCH2, LRFN2, LRGUK, LRIG3, LRP12, LRP1B, LRP5, LRRC1, LRRC17, LRRC19, LRRK2, LRRN3, LSAMP, LSM4, LTB, LUZP2, LYPD1, LYPD6B, LYRM4, LYST, MACROD1, MACROD2, MAF, MAGI2, MAGI3, MAN1A2, MAOA, MAP3K20, MAP3K9, MAP4K4, MAP6, MBD5, MBOAT2, MC1R, MCC, MCL1, MCPH1, MCTP1, MCU, MED12L, MEGF10, METTL15, METTL16, MFN1, MGAT5, MIB1, MID1, MINDY4, MIPEP, MMP10, MMP16, MMS22L, MPDU1, MRPL1, MRPL21, MRPL3, MRPL4, MRPL48, MRS2, MRTFA, MSRA, MTDH, MTSS1, MTUS2, MUC2, MYBBP1A, MYH7B, MYL1, MYLK, MYT1L, N4BP1, NAALADL2, NCALD, NCEH1, NCKAP5, NCOA6, NCOR1, NDC1, NDST3, NDUFAF2, NDUFS4, NEDD4, NEGR1, NEK11, NELL2, NEO1, NEU3, NF1, NFATC2, NFE2, NFE2L2, NFIA, NFIB, NFX1, NHSL1, NKAIN2, NKAIN3, NKX6-3, NLGN1, NME7, NNT, NOTCH3, NPAS3, NR3C2, NRG1, NRG3, NRXN1, NRXN2, NSMCE2, NSMF, NT5DC1, NTN4, NUF2, NUMA1, NUP107, NUP153, NUP98, NWD2, NYAP2, OCA2, OCIAD1, OPCML, OVCH2, OXR1, P3H2, P4HA3, PAG1, PAK3, PALB2, PAMR1, PARD3, PARD3B, PARP14, PAX5, PC, PCDH11X, PCLO, PCNX2, PDCD6IP, PDE10A, PDE2A, PDE4D, PDGFRL, PDZD2, PEPD, PES1, PGAP6, PHACTR1, PHF10, PHKB, PIBF1, PIK3CA, PIP, PITPNM2, PKD1L1, PKP2, PLA2G4C, PLAC1, PLCH1, PLCXD3, PLD1, PLEKHA3, POLB, POLR1D, PON1, PON3, POR, PPFIA1, PPFIA2, PPHLN1, PPM1L, PPP1R13B, PPP1R1C, PPP1R9A, PPP2R3A, PPP6R3, PRDM10, PRDM5, PRICKLE2, PRKAR1B, PRKCA, PRKCE, PRKN, PRKRA, PRMT8, PRRC1, PRSS23, PRSS58, PTEN, PTK7, PTPN12, PTPN4, PTPRD, PTPRF, PTPRG, PTPRN2, PUS7, PXDNL, RAB37, RAB5A, RAB6A, RABGAP1L, RAD23B, RAD51B, RAG1, RAG2, RALGDS, RALGPS2, RALYL, RAPGEF5, RASAL2, RASSF8, RBFOX1, RBM20, RBM4, RBM47, RBPMS, RERG, REV1, RFTN2, RGS7, RGS7BP, RHOH, RIMS2, RIN3, RIPOR2, RMND5A, RNF130, RNF17, RNF216, RNF217, RNF220, ROCK1, RPH3AL, RSF1, RSRC1, RTN4IP1, RUNDC3B, RUNX1T1, RYR2, SACK1H, SAMD3, SAMTOR, SASH1, SBF2, SBNO2, SCAF11, SCFD1, SCHIP1, SCLT1, SCN10A, SCTR, SCUBE1, SCUBE2, SDE2, SDHAF4, SDK1, SEC22A, SEC23A, SELENOP, SEMA6D, SESTD1, SETBP1, SGCZ, SGMS1, SH2D4A, SHANK2, SHROOM3, SIPA1L2, SIRAL1, SLC12A7, SLC13A2, SLC16A12, SLC16A5, SLC1A2, SLC22A15, SLC24A2, SLC25A13, SLC25A36, SLC25A46, SLC26A3, SLC26A5, SLC2A13, SLC35B2, SLC35D4, SLC38A4, SLC38A6, SLC39A11, SLC4A4, SLC4A8, SLC7A6OS, SLC9A3, SLC9D1, SLIT3, SMAP1, SMARCA4, SMC1A, SMOC1, SMOC2, SMYD3, SNAP29, SNAP91, SND1, SNTG1, SNX30, SOCS5, SOCS6, SORBS2, SORL1, SOS2, SOX5, SOX6, SOX7, SP100, SPAG1, SPAG6, SPATA16, SPATA21, SPATA45, SPCS2, SPIDR, SPOP, SPPL2B, SPSB3, SPTLC1, SRF, SRPK2, SRPRA, SSBP3, SSR2, ST18, ST3GAL4, ST6GALNAC6, STAG1, STAMBPL1, STARD10, STARD7, STAT6, STEAP2, STK10, STK11, STK24, STK3, STK32A, STK32B, STK39, STRADB, STS, STXBP5L, SUB1, SUDS3, SUGCT, SULF1, SULT2B1, SULT4A1, SUPT3H, SVIL, SYBU, SYCP1, SYN2, SYNCRIP, SYT14, SYT6, SYTL2, TAB2, TADA2A, TAF1D, TAFA1, TANC2, TANK, TBC1D13, TBC1D30, TBCE, TBCK, TCF7L1, TDRD9, TENM4, TEX15, TFAP2D, TFCP2, TFEB, TFEC, THAP5, THSD7A, TIAM1, TM2D2, TMBIM4, TMEM131, TMEM131L, TMEM135, TMEM150B, TMEM168, TMEM196, TMEM39B, TMEM50A, TMEM67, TNFSF11, TOMM20, TOP2A, TOX2, TP63, TPCN2, TPD52L1, TPK1, TPM2, TPM4, TPST1, TRAK2, TRANK1, TRAPPC9, TRDN, TREML4, TRIM36, TRIM5, TRIO, TRMT1, TRMT10C, TRNT1, TRPS1, TRRAP, TSGA10, TSLIG1, TSPAN4, TSPAN5, TSPAN7, TSPAN8, TTC13, TTC23, TTC27, TTC28, TTC39B, TTLL1, TUBA3E, TUBB, TULP4, TUSC3, TXLNG, TXNDC11, TXNDC16, TXNDC9, TYW1, UBAP1, UBC, UBR5, ULK1, UNC13B, UNC5B, USP34, USP49, USP7, USP9X, UTRN, VANGL1, VAT1L, VAV2, VMP1, VOPP1, VPS13B, VPS13C, VPS26C, VPS39, VPS41, VPS50, VPS8, VWF, WAPL, WDFY3, WDPCP, WFDC10A, WFDC10B, WIF1, WIPF1, WNT2B, WNT5B, WWC3, WWOX, WWP2, WWTR1, XK, XKR4, XKR6, XPR1, XRCC1, XRN2, XRRA1, YAP1, YBX3, YWHAZ, ZBTB20, ZBTB44, ZDHHC21, ZHX3, ZMAT4, ZMYM2, ZNF195, ZNF274, ZNF30, ZNF345, ZNF346, ZNF521, ZNF599, ZNF622, ZNF713, ZNF804B, ZNRF4, ZPLD1, ZRANB3, ZZZ3
Column: NIHMS905030-supplement-Supp_Table_7.xlsx-Sheet1-Unnamed_12
Caption: are shown in Supplementary Table 3 with more detailed listing of structural alterations in **Supplementary Table 7**

Genes (10): ERBB2, GRB7, IKZF3, MIEN1, NEUROD2, PGAP3, PNMT, PPP1R1B, STARD3, TCAP
Column: NIHMS905030-supplement-Supp_Table_2.xlsx-EAC_Amp-17q12
Caption: data with GISTIC22 to define recurrently amplified and deleted regions (Extended Data Fig. 4; **Supplementary Table 2**)

Genes (13): BLK, CTSB, DEFB130A, DEFB134, DEFB135, DEFB136, FAM86B1, FAM86B2, FDFT1, GATA4, NEIL2, USP17L2, ZNF705D
Column: NIHMS905030-supplement-Supp_Table_2.xlsx-EAC_Amp-8p23_1
Caption: data with GISTIC22 to define recurrently amplified and deleted regions (Extended Data Fig. 4; **Supplementary Table 2**)

Genes (6): BCAT1, DNAI7, ETFRF1, IRAG2, KRAS, LMNTD1
Column: NIHMS905030-supplement-Supp_Table_2.xlsx-EAC_Amp-12p12_1
Caption: data with GISTIC22 to define recurrently amplified and deleted regions (Extended Data Fig. 4; **Supplementary Table 2**)

Genes (10): CALCR, CDK6, FAM133B, GATAD1, HEPACAM2, PEX1, RBM48, SAMD9, SAMD9L, VPS50
Column: NIHMS905030-supplement-Supp_Table_2.xlsx-EAC_Amp-7q21_2
Caption: data with GISTIC22 to define recurrently amplified and deleted regions (Extended Data Fig. 4; **Supplementary Table 2**)

Genes (8): BEST3, CCT2, CPSF6, FRS2, LRRC10, LYZ, RAB3IP, YEATS4
Column: NIHMS905030-supplement-Supp_Table_2.xlsx-EAC_Amp-12q15
Caption: data with GISTIC22 to define recurrently amplified and deleted regions (Extended Data Fig. 4; **Supplementary Table 2**)

Genes (22): ACTRT3, CLDN11, EIF5A2, FNDC3B, GOLIM4, GPR160, LRRC31, LRRC34, LRRIQ4, MECOM, MYNN, PHC3, PLD1, PRKCI, RPL22L1, SAMD7, SEC62, SKIL, SLC2A2, SLC7A14, TMEM212, TNIK
Column: NIHMS905030-supplement-Supp_Table_2.xlsx-EAC_Amp-3q26_2
Caption: data with GISTIC22 to define recurrently amplified and deleted regions (Extended Data Fig. 4; **Supplementary Table 2**)

Genes (32): ANXA2R, C5orf34, C6, C7, C9, CARD6, CCDC152, CCL28, DAB2, EMB, FBXO4, FGF10, FYB1, GHR, HCN1, HMGCS1, MROH2B, MRPS30, NIM1K, NNT, OXCT1, PAIP1, PARP8, PLCXD3, PRKAA1, PTGER4, RIMOC1, RPL37, SELENOP, TMEM267, TTC33, ZBTB35
Column: NIHMS905030-supplement-Supp_Table_2.xlsx-EAC_Amp-5p12
Caption: data with GISTIC22 to define recurrently amplified and deleted regions (Extended Data Fig. 4; **Supplementary Table 2**)

Genes (31): AGTRAP, ANGPTL7, CASZ1, CENPS-CORT, CIROZ, CLCN6, CORT, CTNNBIP1, DFFA, DISP3, DRAXIN, EXOSC10, FBXO2, FBXO44, FBXO6, KIF1B, LZIC, MAD2L2, MASP2, MTHFR, MTOR, NMNAT1, NPPA, NPPB, PEX14, PGD, RBP7, SRM, TARDBP, UBE4B, UBIAD1
Column: NIHMS905030-supplement-Supp_Table_2.xlsx-EAC_Amp-1p36_22
Caption: data with GISTIC22 to define recurrently amplified and deleted regions (Extended Data Fig. 4; **Supplementary Table 2**)

Genes (18): AKAP11, DGKH, DNAJC15, ELF1, ENOX1, EPSTI1, FAM216B, FOXO1, KBTBD6, KBTBD7, MRPS31, MTRF1, NAA16, RGCC, SLC25A15, TNFSF11, VWA8, WBP4
Column: NIHMS905030-supplement-Supp_Table_2.xlsx-EAC_Amp-13q14_11
Caption: data with GISTIC22 to define recurrently amplified and deleted regions (Extended Data Fig. 4; **Supplementary Table 2**)

Genes (40): CBX3, CCDC126, CDCA7L, CYCS, DNAH11, EVX1, FAM221A, GPNMB, GSDME, HIBADH, HNRNPA2B1, HOXA1, HOXA10, HOXA11, HOXA13, HOXA2, HOXA3, HOXA4, HOXA5, HOXA6, HOXA7, HOXA9, HYCC1, IGF2BP3, IL6, KLHL7, MALSU1, NFE2L3, NPVF, NPY, NUP42, OSBPL3, RAPGEF5, SKAP2, SNX10, SPMIP4, STEAP1B, STK31, TOMM7, TRA2A
Column: NIHMS905030-supplement-Supp_Table_2.xlsx-EAC_Amp-7p15_3
Caption: data with GISTIC22 to define recurrently amplified and deleted regions (Extended Data Fig. 4; **Supplementary Table 2**)

Genes (18): ABCD1, ARHGAP4, AVPR2, BCAP31, CCNQ, DUSP9, HCFC1, IDH3G, L1CAM, NAA10, PDZD4, PLXNB3, PNCK, RENBP, SLC6A8, SRPK3, SSR4, TMEM187
Column: NIHMS905030-supplement-Supp_Table_2.xlsx-EAC_Amp-Xq28
Caption: data with GISTIC22 to define recurrently amplified and deleted regions (Extended Data Fig. 4; **Supplementary Table 2**)

Genes (12): C4orf46, ETFDH, FNIP2, GASK1B, GLRB, GRIA2, PDGFC, PPID, RAPGEF2, RXFP1, SPMIP2, TMEM144
Column: NIHMS905030-supplement-Supp_Table_2.xlsx-EAC_Amp-4q32_1
Caption: data with GISTIC22 to define recurrently amplified and deleted regions (Extended Data Fig. 4; **Supplementary Table 2**)

Genes (18): ANAPC2, CIMIP2A, CYSRT1, EXD3, GRIN1, LRRC26, NDOR1, NELFB, NRARP, RNF208, RNF224, SLC34A3, SSNA1, STPG3, TMEM203, TOR4A, TPRN, TUBB4B
Column: NIHMS905030-supplement-Supp_Table_2.xlsx-EAC_Amp-9q34_3
Caption: data with GISTIC22 to define recurrently amplified and deleted regions (Extended Data Fig. 4; **Supplementary Table 2**)

Genes (38): ACTA2, ADIRF, ANKRD22, ATAD1, BMPR1A, CH25H, FAM25A, FAS, GLUD1, GRID1, IFIT1, IFIT1B, IFIT2, IFIT3, IFIT5, KIF20B, KLLN, LDB3, LIPA, LIPF, LIPJ, LIPK, LIPM, LIPN, MINPP1, MMRN2, NUTM2A, NUTM2D, OPN4, PANK1, PAPSS2, PTEN, RNLS, SHLD2, SLC16A12, SNCG, STAMBPL1, WAPL
Column: NIHMS905030-supplement-Supp_Table_2.xlsx-EAC_Del-10q23_31
Caption: data with GISTIC22 to define recurrently amplified and deleted regions (Extended Data Fig. 4; **Supplementary Table 2**)

Genes (107): ABCA3, ANTKMT, ARHGDIG, AXIN1, BAIAP3, BRICD5, C1QTNF8, CACNA1H, CAPN15, CASKIN1, CCDC154, CCDC78, CCNF, CHTF18, CIAO3, CLCN7, CRAMP1, DECR2, DNASE1L2, E4F1, ECI1, EME2, FAHD1, FAM234A, FBXL16, GFER, GNG13, GNPTG, HAGH, HAGHL, HBA1, HBA2, HBM, HBQ1, HBZ, HS3ST6, IFT140, IGFALS, JMJD8, LMF1, LUC7L, MAPK8IP3, MCRIP2, MEIOB, METRN, METTL26, MLST8, MPG, MRPL28, MRPS34, MSLN, MSRB1, NDUFB10, NHERF2, NHLRC4, NME3, NME4, NOXO1, NPRL3, NPW, NTHL1, NTN3, NUBP2, PDIA2, PGAP6, PGP, PIGQ, PKD1, POLR3K, PRR35, PTX4, RAB11FIP3, RAB26, RAB40C, RGS11, RHBDF1, RHBDL1, RHOT2, RNF151, RNPS1, RPL3L, RPS2, RPUSD1, SNRNP25, SOX8, SPSB3, SSTR5, STUB1, SYNGR3, TBL3, TEDC2, TELO2, TMEM204, TPSAB1, TPSB2, TPSD1, TPSG1, TRAF7, TSC2, TSR3, UBE2I, UNKL, UQCC4, WDR24, WDR90, WFIKKN1, ZNF598
Column: NIHMS905030-supplement-Supp_Table_2.xlsx-EAC_Del-16p13_3
Caption: data with GISTIC22 to define recurrently amplified and deleted regions (Extended Data Fig. 4; **Supplementary Table 2**)

Genes (71): AHDC1, ARID1A, ATP5IF1, CATSPER4, CD164L2, CD52, CEP85, CNKSR1, CRYBG2, DHDDS, DNAJC8, EPB41, EXTL1, EYA3, FAM110D, FAM76A, FCN3, FGR, GMEB1, GPATCH3, GPN2, GPR3, HMGN2, IFI6, KDF1, LAPTM5, LIN28A, MAP3K6, MATN1, MECR, MED18, NR0B2, NUDC, OPRD1, PDIK1L, PHACTR4, PIGV, PPP1R8, PTAFR, PTPRU, PUM1, RAB42, RCC1, RPA2, RPS6KA1, SDC3, SESN2, SFN, SH3BGRL3, SLC30A2, SLC9A1, SMPDL3B, SRSF4, STX12, SYTL1, TAF12, TENT5B, THEMIS2, TMEM200B, TMEM222, TRIM63, TRNAU1AP, TRNP1, UBXN11, WASF2, WDTC1, XKR8, YTHDF2, ZDHHC18, ZNF593, ZNF683
Column: NIHMS905030-supplement-Supp_Table_2.xlsx-EAC_Del-1p36_11
Caption: data with GISTIC22 to define recurrently amplified and deleted regions (Extended Data Fig. 4; **Supplementary Table 2**)

Genes (106): ACAD8, ACRV1, ADAMTS15, ADAMTS8, APLP2, ARHGAP32, ARHGEF12, B3GAT1, BARX2, BLID, BSX, CCDC15, CDON, CHEK1, CLMP, CRTAM, DCPS, DDX25, EI24, ESAM, ETS1, FEZ1, FLI1, FOXRED1, FYRD1, GLB1L2, GLB1L3, GRAMD1B, GRIK4, HEPACAM, HEPN1, HSPA8, HYLS1, IGSF9B, JAM3, JHY, KCNJ1, KCNJ5, KIRREL3, MSANTD2, NCAPD3, NFRKB, NRGN, NTM, OAF, OPCML, OR10G4, OR10G7, OR10G8, OR10G9, OR10S1, OR4D5, OR6M1, OR6T1, OR6X1, OR8A1, OR8B12, OR8B2, OR8B3, OR8B4, OR8B8, OR8D1, OR8D2, OR8D4, OR8G1, OR8G5, PANX3, PATE1, PATE2, PATE3, PATE4, PKNOX2, POU2F3, PRDM10, PUS3, ROBO3, ROBO4, RPUSD4, SC5D, SCN3B, SIAE, SIRAL1, SLC37A2, SNX19, SORL1, SPA17, SPATA19, SRPRA, ST14, ST3GAL4, STT3A, TBCEL, TECTA, THYN1, TIRAP, TLCD5, TMEM218, TMEM225, TMEM45B, TP53AIP1, UBASH3B, VPS26B, VSIG2, VWA5A, ZBTB44, ZNF202
Column: NIHMS905030-supplement-Supp_Table_2.xlsx-EAC_Del-11q25
Caption: data with GISTIC22 to define recurrently amplified and deleted regions (Extended Data Fig. 4; **Supplementary Table 2**)

Genes (252): AAMP, ABCA12, ABCB6, ACADL, ACKR3, ACSL3, ADAM23, AGAP1, AGFG1, AGXT, ALPG, ALPI, ALPP, ANKMY1, ANKZF1, ANO7, AP1S3, AQP12A, AQP12B, ARL4C, ARMC9, ARPC2, ASB1, ASB18, ASIC4, ATG16L1, ATG4B, ATG9A, ATIC, B3GNT7, BARD1, BCS1L, BOK, C2orf72, C2orf80, CAB39, CAPN10, CATIP, CCL20, CCNYL1, CDK5R2, CFAP65, CHPF, CHRND, CHRNG, CMKLR2, CNOT9, CNPPD1, COL4A3, COL4A4, COL6A3, COPS7B, COPS8, COPS9, CPO, CPS1, CREB1, CRYBA2, CRYGA, CRYGB, CRYGC, CRYGD, CTDSP1, CUL3, CXCR1, CXCR2, CYP27A1, D2HGDH, DAW1, DES, DGKD, DIS3L2, DNAJB2, DNER, DNPEP, DOCK10, DRC11, DTYMK, DUSP28, DYTN, ECEL1, EEF1B2, EFHD1, EIF4E2, EPHA4, ERBB4, ESPNL, FAM124B, FARP2, FARSB, FASTKD2, FBXO36, FEV, FN1, FZD5, GAL3ST2, GBX2, GIGYF2, GLB1L, GMPPA, GPBAR1, GPC1, GPR35, GPR55, HDAC4, HDLBP, HES6, HJURP, HTR2B, IDH1, IFT54, IGFBP2, IGFBP5, IHH, IKZF2, ILKAP, ING5, INHA, INO80D, INPP5D, IRS1, ITM2C, KANSL1L, KCNE4, KCNJ13, KIF1A, KLF7, KLHL30, LANCL1, LRRFIP1, MAB21L4, MAP2, MDH1B, METTL21A, MFF, MLPH, MOGAT1, MREG, MRPL44, MTERF4, MYL1, NDUFA10, NDUFS1, NEU2, NEU4, NGEF, NHEJ1, NMUR1, NPPC, NRP2, NUCLEOLIN, NYAP2, OBSL1, OR6B2, OR6B3, OTOS, PARD3B, PASK, PAX3, PDCD1, PDE6D, PECR, PER2, PID1, PIKFYVE, PLCD4, PLEKHM3, PNKD, PPP1R7, PRKAG3, PRLH, PRR21, PRSS56, PSMD1, PTH2R, PTMA, PTPRN, RAB17, RAMP1, RBM44, RESP18, RETREG2, RHBDD1, RNF25, RNPEPL1, RPE, RPL37A, RUFY4, SAG, SCG2, SCLY, SERPINE2, SGPP2, SH3BP4, SLC11A1, SLC16A14, SLC19A3, SLC23A3, SLC4A3, SMARCAL1, SNED1, SNORC, SP100, SP110, SP140, SP140L, SPAG16, SPATA3, SPEG, SPHKAP, SPP2, STK11IP, STK16, STK25, STK36, TEX44, THAP4, TIGD1, TM4SF20, TMBIM1, TMEM169, TMEM198, TNP1, TNS1, TRIP12, TRPM8, TTLL4, TUBA4A, TUBA4B, TWIST2, UBE2F, UGT1A1, UGT1A10, UGT1A3, UGT1A4, UGT1A5, UGT1A6, UGT1A7, UGT1A8, UGT1A9, UNC80, USP37, USP40, VIL1, VWC2L, WDFY1, WNT10A, WNT6, XRCC5, ZDBF2, ZFAND2B, ZNF142
Column: NIHMS905030-supplement-Supp_Table_2.xlsx-EAC_Del-2q36_1; NIHMS905030-supplement-Supp_Table_2.xlsx-SCC_Del-2q37_2
Caption: data with GISTIC22 to define recurrently amplified and deleted regions (Extended Data Fig. 4; **Supplementary Table 2**)

Genes (153): ABCB8, ABCF2, ACTR3B, ACTR3C, ADCK2, AGAP3, AGK, ARHGEF35, ARHGEF5, ASB10, ASIC3, ATG9B, ATP6V0A4, ATP6V0E2, BRAF, C7orf33, CASP2, CDK5, CHPF2, CLCN1, CLEC2L, CLEC5A, CNPY1, CNTNAP2, CRYGN, CTAGE15, CTAGE4, CTAGE6, CUL1, DENND11, DENND2A, DNAJB6, DPP6, DYNC2I1, EN2, EPHA1, EPHB6, ESYT2, EZH2, FAM131B, FASTK, GALNT11, GALNTL5, GBX1, GIMAP1, GIMAP1-GIMAP5, GIMAP2, GIMAP4, GIMAP5, GIMAP6, GIMAP7, GIMAP8, GSTK1, HIPK2, HTR5A, IFT56, INSIG1, KCNH2, KDM7A, KEL, KIAA1549, KLRG2, KMT2C, KRABD3, LMBR1, LOC728743, LRRC61, LUC7L2, MGAM, MKRN1, MNX1, MRPS33, NCAPG2, NDUFB2, NOBOX, NOM1, NOS3, NUB1, OR2A1, OR2A12, OR2A14, OR2A2, OR2A25, OR2A42, OR2A5, OR2A7, OR2F1, OR2F2, OR6B1, OR6V1, OR9A2, OR9A4, PARP12, PAXIP1, PDIA4, PIP, PRKAG2, PRSS1, PRSS2, PRSS37, PRSS58, PTPRN2, RAB19, RARRES2, RBM33, REPIN1, RHEB, RNF32, SHH, SLC37A3, SLC4A2, SMARCD3, SOFU1, SSBP1, TAS2R3, TAS2R38, TAS2R39, TAS2R4, TAS2R40, TAS2R41, TAS2R5, TAS2R60, TBXAS1, TCAF1, TCAF2, TMEM139, TMEM176A, TMEM176B, TMEM213, TMUB1, TPK1, TRPV5, TRPV6, UBE3C, UBN2, VIPR2, WDR86, WEE2, XRCC2, ZC3HAV1, ZC3HAV1L, ZNF212, ZNF282, ZNF398, ZNF425, ZNF467, ZNF746, ZNF775, ZNF777, ZNF783, ZNF786, ZNF862, ZYX
Column: NIHMS905030-supplement-Supp_Table_2.xlsx-EAC_Del-7q36_3
Caption: data with GISTIC22 to define recurrently amplified and deleted regions (Extended Data Fig. 4; **Supplementary Table 2**)

Paper: PMC5651175 (part 1 of 4)
